Source: Rummagene, which extracts columns of genes from supplementary tables. Genes are given as human symbols even where the study used another organism, and not in the table's order.

Genes (1592): A2M, ABCA1, ABCA3, ABCD1, ABCD2, ABCG1, ABO, ACADS, ACAN, ACKR1, ACP1, ACP5, ACVR1C, ACVRL1, ADA, ADAM10, ADAM17, ADCY7, ADCYAP1, ADIPOQ, ADM, ADM2, ADNP, ADORA1, ADORA2A, ADORA2B, ADRA1A, ADRA1B, ADRA1D, ADRA2A, ADRB2, ADRB3, ADRM1, AFAP1L2, AFP, AGER, AGO2, AGRP, AGT, AGTR1, AGTR2, AGTRAP, AHCTF1, AHR, AIMP1, AKAP13, AKNA, AKT1, ALB, ALOX15, ALOX5, AMBP, AMH, ANGPT1, ANKRD17, ANKRD42, ANKS1A, ANXA1, AP2B1, APBA3, APC, APLN, APOA1, APOA2, APOA4, APOC2, APOE, APOH, APP, AR, ARAF, ARF6, ARFGEF2, ARG1, ARHGAP21, ARHGDIA, ARHGDIG, ARHGEF1, ARHGEF11, ARHGEF17, ARHGEF28, ARRB1, ARRB2, ATF2, ATF3, ATF6, ATG16L1, ATG5, ATG7, ATIC, ATM, ATP1A2, ATP6V0A2, ATP8A2, AVPR1A, AXIN1, AXL, AZI2, AZU1, B2M, B3GNT2, B4GALNT1, BAG1, BAG4, BAK1, BATF, BAX, BCL10, BCL11B, BCL2, BCL2A1, BCL2L1, BCL2L11, BCL2L14, BCL3, BCL6, BCR, BDKRB2, BECN1, BGN, BHLHE40, BHLHE41, BID, BIRC2, BIRC3, BMP2, BMP7, BMPR2, BMX, BPI, BPIFA1, BRAF, BRCA1, BRD2, BTK, BTNL2, C1QBP, C1QL1, C1QTNF12, C1QTNF6, C3, C3AR1, C5, C5AR1, C6, C7, C9, CABIN1, CACNA1S, CACTIN, CADM1, CALCA, CALCR, CALR, CAMK2A, CAMK2G, CAMK2N1, CAMK4, CAMP, CARD11, CARD8, CARD9, CARM1, CARTPT, CASP1, CASP10, CASP12, CASP3, CASP8, CASR, CAT, CAV1, CBFB, CBL, CBLB, CBS, CBX1, CBX3, CBX5, CC2D1A, CCK, CCL11, CCL13, CCL19, CCL2, CCL21, CCL22, CCL3, CCL4, CCL5, CCL8, CCN1, CCND1, CCNT1, CCR1, CCR2, CCR3, CCR4, CCR5, CCR6, CD14, CD160, CD163, CD180, CD19, CD1D, CD2, CD200, CD200R1, CD24, CD244, CD274, CD276, CD28, CD300C, CD300E, CD300LF, CD34, CD38, CD3E, CD4, CD40, CD40LG, CD44, CD47, CD48, CD5, CD69, CD7, CD70, CD74, CD80, CD81, CD83, CD86, CD8A, CD8B, CDC42, CDCA7L, CDH5, CDK1, CDK2, CDK5R1, CDK9, CDKN1A, CDKN1B, CDKN2A, CDON, CEACAM1, CEACAM3, CEBPA, CEBPB, CEBPD, CEBPE, CEBPG, CERS6, CFB, CFH, CFLAR, CFTR, CGA, CHEK2, CHGA, CHI3L1, CHRM1, CHRM3, CHRNA1, CHRNA7, CHUK, CIDEA, CIITA, CKS1B, CLCF1, CLCN3, CLEC11A, CLEC1B, CLEC4C, CLEC4D, CLEC4E, CLEC6A, CLEC7A, CLIC4, CLIP1, CLU, CMIP, CNOT6L, CNP, CNR1, CNR2, CNTF, CNTFR, COL17A1, COL18A1, COL1A1, COL2A1, COPS3, COPS6, COPS7A, COPS7B, COPS8, CORT, CPEB1, CR2, CREB1, CREBBP, CREM, CRH, CRHR2, CRKL, CRLF2, CRP, CRY1, CRY2, CSF1, CSF1R, CSF2, CSF2RA, CSF2RB, CSF3, CSK, CSPG4, CTBP2, CTF1, CTLA4, CTNNB1, CTNND1, CTSB, CTSC, CTSE, CTSG, CTSH, CTSS, CTSZ, CUL4B, CX3CL1, CX3CR1, CXCL1, CXCL10, CXCL12, CXCL16, CXCL2, CXCL3, CXCL5, CXCL6, CXCL8, CXCL9, CXCR1, CXCR4, CYBB, CYLD, CYP27B1, CYSLTR1, CYSLTR2, DAB2, DACH1, DACH2, DBH, DCN, DDX25, DDX3X, DEF6, DEK, DEPDC1, DGCR8, DHCR24, DHCR7, DHX58, DHX9, DIABLO, DICER1, DKK1, DLG4, DLL4, DNAH8, DNAJA3, DNASE1, DNASE2, DNMT1, DNMT3A, DOCK8, DRD1, DRD2, DRD3, DUOX1, DUSP1, DUSP10, DUSP14, DUSP16, DYSF, E2F1, EBI3, ECT2, EDF1, EDN1, EDN3, EDNRA, EFNA1, EGF, EGFL7, EGFR, EGLN2, EGR1, EGR2, EGR3, EHMT2, EIF2AK1, EIF2AK2, EIF2AK3, EIF2B3, EIF2S1, EIF4E, EIF4EBP1, EIF4EBP2, EIF4G1, EIF6, ELANE, ELAVL1, ELF1, ELF3, ELF4, ELK1, ELK3, ELK4, ELL, ELN, EMD, ENTPD1, EP300, EPAS1, EPGN, EPHB1, EPHB6, EPHX2, EPO, EPOR, ERBB2, ERC1, EREG, ERG, ERRFI1, ESR1, ESR2, ETS1, ETS2, ETV4, EWSR1, EYA4, EZH2, F10, F11, F12, F2, F2R, F2RL1, F2RL3, F3, F7, FABP4, FABP5, FADD, FANCA, FANCC, FANCD2, FARP2, FAS, FASLG, FASN, FASTK, FAU, FCER1A, FCER1G, FCER2, FCGR1A, FCGR2A, FCGR2B, FCGR3A, FGA, FGB, FGF1, FGF14, FGF19, FGF2, FGF4, FGF9, FGFR1, FGFR3, FGFR4, FGG, FHL2, FKBP4, FLII, FLT3, FLT3LG, FN1, FOS, FOSB, FOSL1, FOSL2, FOXA2, FOXL2, FOXM1, FOXO1, FOXO3, FOXO4, FOXP3, FPR1, FPR2, FUS, FYN, GAB1, GAB2, GAD1, GADD45A, GAL, GALP, GALR2, GAPDH, GAS6, GATA1, GATA2, GATA3, GC, GCLC, GCLM, GCNT1, GDF11, GDF2, GFER, GFI1, GFI1B, GH1, GHR, GHRH, GHRHR, GHRL, GHSR, GIP, GJA1, GLI2, GLP1R, GLRX, GNA12, GNA13, GNA15, GNAI2, GNAO1, GNAQ, GNAS, GNAT1, GNB1, GNB2, GNG2, GNLY, GNRH1, GPC1, GPER1, GPR4, GPS1, GPSM1, GPX1, GRAP, GRB10, GRIN1, GRIP1, GRK2, GRM5, GRP, GSK3B, GSTM1, GSTM5, GTF2I, GTF2IRD1, GZMB, H1-1, H1-6, HABP2, HAMP, HAVCR1, HAVCR2, HBB, HBD, HCK, HCRT, HDAC1, HDAC11, HDAC2, HDAC3, HDAC4, HDAC5, HDAC6, HDAC8, HDC, HERC5, HEXB, HGF, HGS, HIF1A, HIVEP2, HLX, HMGA1, HMGB1, HMGB2, HMGCR, HMGN1, HMOX1, HNF4A, HNRNPA0, HNRNPD, HNRNPU, HOXA5, HOXB7, HOXB9, HOXC6, HPRT1, HPS1, HRAS, HRG, HRH1, HRH2, HSD11B1, HSP90B1, HSPB1, HSPB2, HSPB3, HSPB6, HSPB8, HSPD1, HSPG2, HTATIP2, HTR7, HTT, HYOU1, IAPP, ICAM1, ICOS, ICOSLG, ID2, ID3, IDO1, IFI16, IFIH1, IFNA2, IFNAR1, IFNAR2, IFNB1, IFNE, IFNG, IFNGR1, IFNGR2, IFNK, IFNL1, IFNLR1, IGBP1, IGF1, IGF1R, IGF2, IGFBP3, IGFBP7, IGL, IKBKB, IKBKE, IKBKG, IKZF4, IL10, IL10RA, IL10RB, IL11, IL11RA, IL12A, IL12B, IL12RB1, IL13, IL13RA2, IL15, IL15RA, IL16, IL17A, IL17D, IL17F, IL17RA, IL17RB, IL18, IL18BP, IL18R1, IL18RAP, IL19, IL1A, IL1B, IL1R1, IL1R2, IL1RAP, IL1RN, IL2, IL20, IL20RA, IL20RB, IL21, IL21R, IL22, IL22RA2, IL23A, IL25, IL26, IL27, IL27RA, IL2RA, IL2RB, IL2RG, IL3, IL31, IL32, IL33, IL33R, IL36A, IL36B, IL36G, IL36RN, IL37, IL4, IL4R, IL5, IL6, IL6R, IL6ST, IL7, IL7R, IL9, IL9R, IMPDH1, ING4, INHBA, INPP5D, INPPL1, INS, INSIG1, INSR, IQGAP1, IRAK1, IRAK1BP1, IRAK2, IRAK3, IRAK4, IRF1, IRF2, IRF2BP2, IRF3, IRF4, IRF5, IRF6, IRF7, IRF8, IRF9, IRGM, IRS1, IRS2, ITCH, ITGA1, ITGA4, ITGA5, ITGAL, ITGAM, ITGAV, ITGAX, ITGB1, ITGB2, ITGB3, ITK, JAG1, JAG2, JAK1, JAK2, JAK3, JUN, JUNB, JUND, KAT5, KCNIP3, KCNJ2, KCNMA1, KDM2B, KDM6B, KHSRP, KIFAP3, KISS1, KISS1R, KIT, KITLG, KLB, KLF2, KLF3, KLF4, KLHL17, KNG1, KRAS, KRT17, KRT5, KSR2, LAIR1, LAMA3, LAMA5, LAT, LAT2, LBP, LCK, LCN2, LCP2, LDLR, LECT2, LEF1, LEP, LEPR, LGALS1, LGALS9, LGMN, LIF, LILRA2, LILRB1, LIPG, LITAF, LMNA, LNPEP, LPA, LPAR1, LPAR2, LPAR3, LPL, LRP6, LRRC26, LRRFIP1, LRRK2, LTA, LTB, LTB4R, LTB4R2, LTBR, LTC4S, LTF, LUM, LY96, LYN, MADCAM1, MADD, MAF, MAFB, MAP1S, MAP2K1, MAP2K2, MAP2K3, MAP2K4, MAP2K5, MAP2K6, MAP2K7, MAP3K1, MAP3K10, MAP3K11, MAP3K14, MAP3K2, MAP3K3, MAP3K5, MAP3K7, MAP3K8, MAPK1, MAPK10, MAPK11, MAPK12, MAPK13, MAPK14, MAPK3, MAPK7, MAPK8, MAPK8IP1, MAPK8IP2, MAPK9, MAPKAPK2, MAPKAPK3, MAPKAPK5, MAPT, MARCKS, MARCO, MARK2, MAVS, MBD2, MBP, MC4R, MED21, MED7, MEF2A, MEF2D, MEFV, MEN1, MEOX2, MEP1A, MERTK, MET, MFN1, MGAT5, MIF, MINDY3, MITF, MKNK1, MLXIP, MMP14, MMP3, MMP9, MOG, MPL, MPO, MRC1, MRTFA, MSR1, MST1, MST1R, MTA2, MTOR, MTPN, MTTP, MTUS1, MUC1, MYB, MYBL2, MYC, MYCN, MYD88, MYDGF, MYOG, MZF1, NAB2, NAIP, NAMPT, NCF1, NCF4, NCK1, NCOA2, NCOA3, NCOA6, NCOR2, NCR1, NCR3, NDFIP1, NEDD9, NEK6, NEO1, NFAM1, NFAT5, NFATC1, NFATC2, NFATC2IP, NFATC3, NFATC4, NFE2L2, NFIL3, NFIX, NFKB1, NFKB2, NFKBIA, NFKBIB, NFKBIE, NGF, NGFR, NHERF2, NKRF, NKX2-3, NLRC4, NLRC5, NLRP12, NLRP2, NLRP3, NLRX1, NMB, NMU, NOD1, NOD2, NOS1, NOS2, NOS3, NOTCH1, NOTCH2, NOTCH3, NOX1, NOX4, NPM1, NPPA, NPS, NPY, NPY1R, NQO1, NQO2, NR1D1, NR1H2, NR1H3, NR2F1, NR3C1, NR3C2, NR4A1, NR4A2, NR4A3, NR5A2, NRF1, NRG1, NRIP1, NRTN, NT5E, NTF3, NTF4, NTHL1, NTN1, NTRK1, NTRK2, NTS, NUCB2, NUMB, NUP107, NUPR1, NXF1, OAS1, OGT, OLFM4, OLR1, OMG, OPRK1, OPTN, ORAI1, ORMDL3, OSCAR, OSM, OTUB1, OTUB2, OTUD7B, OXT, P2RX4, P2RY1, P2RY2, P2RY6, PAF1, PARG, PARK7, PARP1, PAX5, PBX2, PCBP2, PCGF2, PCSK1, PDCD1, PDCD1LG2, PDE3B, PDE4A, PDE6B, PDGFRA, PDPK1, PDX1, PDYN, PECAM1, PELI1, PELI2, PELP1, PENK, PF4, PFN1, PGC, PGF, PGR, PHB1, PHLPP1, PI3, PIAS2, PIAS4, PIBF1, PIK3CA, PIK3CD, PIK3CG, PIK3R1, PIM1, PIM3, PIN1, PLA2G10, PLA2G1B, PLA2G2A, PLA2G4A, PLAAT4, PLAT, PLAU, PLAUR, PLCG1, PLCG2, PLD1, PLG, PLK2, PLK4, PLP1, PML, PMM2, PNPT1, POMC, POPDC2, POU2F1, POU2F2, POU4F3, PPARA, PPARD, PPARG, PPIA, PPIB, PPP1CA, PPP1R15A, PPP1R1B, PPP2CA, PPP3CA, PPP5C, PPRC1, PPY, PRDM1, PRDX4, PRG3, PRKAA1, PRKAA2, PRKACA, PRKAG3, PRKAR2B, PRKCA, PRKCB, PRKCD, PRKCE, PRKCQ, PRKCZ, PRKD1, PRKD2, PRKG1, PRKG2, PRKN, PRKRA, PRL, PRLH, PRMT1, PRMT2, PRNP, PROC, PROK1, PROK2, PROS1, PRPF4, PRRX1, PRTN3, PSAP, PSEN1, PSMB10, PSMC5, PSMD10, PTAFR, PTEN, PTGDR2, PTGER1, PTGER2, PTGER4, PTGES, PTGFR, PTGS1, PTGS2, PTH, PTHLH, PTK2, PTK2B, PTMA, PTPMT1, PTPN1, PTPN11, PTPN2, PTPN22, PTPN6, PTPRC, PTPRE, PTPRJ, PTPRT, PTX3, PYCARD, RAB10, RAB27A, RAB5B, RAC1, RAC2, RACGAP1, RACK1, RAF1, RALB, RALBP1, RAMP3, RAN, RANBP9, RAP1GAP, RAPGEF3, RAPSN, RARA, RARB, RARRES2, RASA1, RASGRF1, RASGRF2, RASGRP4, RB1, RBCK1, RBL1, RBM5, RBP3, RBPJ, RBX1, RCAN1, REG3A, REL, RELA, RELB, REN, RET, RETN, RGS1, RGS10, RGS16, RHBDF2, RHO, RHOA, RHOB, RIDA, RIGI, RING1, RIPK1, RIPK2, RLN2, RNASE1, RNASE2, RNASEL, RNF128, RNF135, RNF216, RNF41, ROBO3, ROCK2, RPE65, RPS6KA3, RPS6KA4, RPS6KA5, RPS6KB1, RPSA, RPTOR, RSAD2, RTKN, RUNX2, RUNX3, RXRA, RXRB, S100A1, S100A6, S100A7, S100A8, S100A9, S100B, S1PR1, S1PR2, S1PR3, SAA1, SAMSN1, SARM1, SASH1, SASH3, SATB1, SAV1, SCARB1, SCD, SCGB1A1, SCN7A, SDC4, SELE, SELL, SELP, SELPLG, SEMA7A, SENP1, SENP5, SENP6, SENP7, SERPINA1, SERPINB5, SERPINB7, SERPINC1, SERPINE1, SERPINF1, SERPING1, SFRP4, SFTPA1, SFTPD, SGK1, SH2B2, SH2D1A, SHC1, SHH, SIGIRR, SIGLEC1, SIGLEC11, SIKE1, SIRPA, SIRT1, SIRT3, SIX6, SKP2, SLAMF1, SLC13A1, SLC1A2, SLC22A3, SLC40A1, SLC52A1, SLC5A8, SLC9A3, SLIT3, SLPI, SMAD1, SMAD2, SMAD3, SMAD4, SMAD5, SMAD7, SMARCA4, SMARCB1, SMARCE1, SMPD1, SMPD2, SMURF1, SMYD5, SNCA, SNX6, SOAT1, SOCS1, SOCS3, SOCS6, SOD1, SOX10, SOX17, SOX4, SP1, SP2, SP3, SP4, SPAG9, SPDEF, SPHK1, SPI1, SPON2, SPP1, SPRY2, SPTBN1, SPZ1, SQSTM1, SRC, SREBF1, SRSF1, SRY, SSB, SSBP3, SST, SSTR2, ST14, STAB1, STAG2, STAP2, STAR, STAT1, STAT2, STAT3, STAT4, STAT5A, STAT5B, STAT6, STIM1, STING1, STK11, STK17B, STK3, STK4, STMN1, STRA6, STUB1, SULF2, SUMO1, SWAP70, SYK, TAB1, TAC1, TAC4, TACR1, TAF12, TAF4B, TAF6, TAF9, TANK, TAX1BP1, TAX1BP3, TBK1, TBL1X, TBL1XR1, TBP, TBPL1, TBX21, TCF3, TCF4, TCHH, TCIRG1, TCL1A, TEC, TERT, TEX11, TF, TFAM, TFAP2A, TFCP2, TFF3, TG, TGFA, TGFB1, TGFB1I1, TGFB2, TGFBR1, TGFBR2, TGM2, TH, THBD, THBS1, THBS4, THPO, THRA, THRB, TICAM1, TICAM2, TIGIT, TIMD4, TIPE2, TIRAP, TKFC, TLR1, TLR10, TLR2, TLR3, TLR4, TLR5, TLR6, TLR7, TLR8, TLR9, TMEM123, TMEM9B, TNC, TNF, TNFAIP2, TNFAIP3, TNFRSF10B, TNFRSF12A, TNFRSF17, TNFRSF18, TNFRSF1A, TNFRSF1B, TNFRSF21, TNFRSF25, TNFRSF4, TNFRSF6B, TNFRSF8, TNFRSF9, TNFSF10, TNFSF11, TNFSF12, TNFSF13B, TNFSF14, TNFSF15, TNFSF4, TNFSF9, TNIP1, TNIP3, TNNI3, TOLLIP, TONSL, TOR2A, TOX, TP53, TP63, TP73, TPSD1, TPSG1, TPT1, TRA, TRADD, TRAF1, TRAF2, TRAF3, TRAF3IP2, TRAF4, TRAF6, TRAF7, TRAFD1, TRB, TREM1, TREM2, TRH, TRIB2, TRIM21, TRIM24, TRIM25, TRIM38, TRIM63, TRPM2, TRPV1, TRPV4, TSC1, TSC2, TSC22D1, TSLP, TSPO, TTF1, TTL, TUFM, TWIST1, TWIST2, TXN, TXNIP, TYK2, TYMP, TYRO3, TYROBP, UBA1, UBASH3A, UBD, UBE2I, UBE2V1, UBE3C, UCN, UCN2, UCP2, ULBP1, UMOD, UNC5B, UNC93B1, UPF1, USP18, USP19, USP2, UTS2, UXT, VAV1, VAV2, VCP, VDR, VEGFA, VGF, VHL, VIP, VIPR1, VIPR2, VSX2, VTN, WAS, WDTC1, WFDC1, WNT1, WNT2, WNT5A, XAF1, XBP1, XCL1, XDH, XIAP, XPA, XPO1, YARS1, YWHAG, YY1, YY2, ZAP70, ZBP1, ZBTB10, ZBTB16, ZBTB17, ZBTB32, ZBTB7A, ZBTB7B, ZC3H12A, ZC3H14, ZFP36, ZFP36L1, ZFP91, ZFPM1, ZMPSTE24, ZNF140, ZNF224, ZNF287, ZNF300, ZNF467, ZNF91, ZP3, ZYX
Column: 1471-2164-14-891-S5.xlsx-Ark1-Upstream_Regulator
Caption: top upstream regulator identified in IPA for differentially expressed genes on the microarray was CD1**5**  Additional file 5: Table S5Upstream regulators identified by Ingenuity Pathway Analysis (IPA). A) The list of differentially regulated on microarray (n = 418) and Ensembl reannotated genes was used as an input for IPA; B) Subset of these genes (n = 28; List eQG from Lewandowska-Sabat et al., Anim Genet 2012, 43:793–799) was used as an input  Click here for file

Genes (246): ABCC1, ACAT2, ACSL5, ACTR3, ACTR8, ADGRE1, ALCAM, ALDH2, ALDH9A1, AMD1, ANKRD29, ANXA1, APOBEC3F, APOBEC3G, APPBP2, APPL2, ARL4A, ARL4C, ARRDC4, ASAP2, ATP6AP1, ATP6V1C1, ATP9A, AUH, AXL, B4GALT5, BIRC2, BIRC3, BIRC5, BTG3, C1orf21, CCDC125, CCDC6, CCL20, CCNDBP1, CCR7, CD164, CD40, CDC42, CDK6, CDKL2, CDKN1B, CETN2, CFB, CFLAR, CHORDC1, CIRBP, CLDND1, CLEC12A, CLEC7A, CLIP1, CMSS1, CNKSR1, CRLF3, CRYZL1, CSF2RA, CTC1, CTSK, CX3CL1, CXCL8, CYP27B1, CYP3A4, CYRIA, DCP2, DNAI7, DOCK11, DOCK4, DPH3, DPY30, DUSP12, DVL3, EEF1A1, EEIG2, EGLN2, EIF2B5, EIF3K, ENPP1, EPB41, EPB42, ERBIN, ERC1, ERH, ERP29, ETAA1, ETF1, F13B, FCGR2B, FCGR3A, FMNL3, FOS, FOXN3, FOXO1, FOXP1, G3BP1, GATB, GBP5, GCHFR, GFM1, GGNBP2, GLO1, GLRX, GNAI3, GNPTAB, GPC1, GPD2, GPR155, GRB2, GRIK2, HACD3, HECTD2, HID1, HNMT, HS2ST1, HSD17B10, IER3, IFNGR1, IL10, IL13, IL1B, IL4, IL4R, IL6R, IRAK3, ISCA1, JAZF1, KBTBD3, KDM6A, KIAA0586, KLF11, KLF13, LACC1, LACTB, LRP6, LRRC8D, LUZP1, MAEA, MAF, MAN2A1, MAOA, MARCKS, MAT2B, MED15, MEF2C, MERTK, MKKS, MOBP, MSL3, MTCH2, MYL6, NAAA, NCAPH, NELFE, NFIB, NFKB1, NOS2, NRG1, NUPR1, OSCAR, P4HA2, PAN2, PBX3, PCID2, PCNA, PDK1, PEX6, PIK3AP1, PIM3, PLPP3, POFUT1, PPIF, PPP6R2, PRDX1, PRKD3, PSMB10, PSMB9, PTGDS, PTPN12, QRSL1, RABGEF1, RAMP3, RARRES1, RASA2, RASAL2, RASSF3, RDH11, REPIN1, RGS1, RINT1, RMDN1, RPAP2, SAMSN1, SCFD2, SDC4, SELL, SETMAR, SFTPB, SGK1, SGMS2, SHOC1, SLAMF1, SLC11A2, SLC20A1, SLC27A1, SLC39A8, SNW1, SNX4, SOCS3, SRI, TBL1X, TENT2, TESK1, TEX2, TFB2M, THOC1, TIMM21, TMEM158, TMEM164, TMT1A, TNFAIP3, TNFAIP6, TNFRSF9, TNFSF13B, TNIP3, TNRC6B, TP53INP2, TRAF3IP3, TRAF6, TRIM6, TTC19, TUBA1A, TUBA8, TXNRD1, UAP1L1, UBE2W, UBE3A, UGCG, UGT8, UNG, WTAP, ZEB2, ZFP69B, ZFYVE16, ZMYM6, ZMYND11, ZNF655, ZNF668
Column: 1471-2164-14-891-S1.docx-0-Gene_symbol
Caption: A total of 4**1**  Additional file 1: Table S1Genes and probes (n = 418) differentially expressed in infected cells vs. uninfected control cells 6 h post infection with Staphylococcus aureus. The genes/probes are clustered and listed in the same order (top to bottom) as in the dendrogram of Figure 1. Asterisk (*) denotes genes used in reverse transcription-quantitative PCR (RT-qPCR) verification of the microarray results  Click here for file

Paper: PMC3878444
